Paper: PMC4255691
Source: Rummagene, which extracts columns of genes from supplementary tables. Genes are given as human symbols even where the study used another organism, and not in the table's order.

Column: 1868-7083-6-20.nxml--Gene
Caption: MCF-7 and MDA-MB-23**1**  List of sequence and product length of the real-time PCR primers used in this studyDNMT1RDNMT3ADNMT3BMeCP2MBD1MBD2MBD3MBD4β-ACTIN
Genes (7): DNMT1, DNMT3A, DNMT3B, MBD1, MBD2, MBD3, MBD4
